Source: Rummagene, which extracts columns of genes from supplementary tables. Genes are given as human symbols even where the study used another organism, and not in the table's order.

Genes (67): CILP2, RBM26, PCCB, NRGN, INO80E, GATAD2A, NAGA, BTN3A2, GLYCTK, PHETA2, TM6SF2, ZDHHC5, RERE, WDR55, ITIH1, FURIN, ITIH4, STAB1, NT5C2, DOC2A, FTCDNL1, TSNARE1, ABCB9, CDK2AP1, HYAL2, TLR9, MRM2, KLC1, GATAD2B, SLC66A2, TMTC1, LRRC37A2, TUBGCP4, NMB, DNAH1, PPP1R16B, POM121L2, CNNM2, MOG, BCL7A, CACNA1C, MUSTN1, PPP1R13B, NT5DC2, ZFYVE21, ZMAT2, GNL3, PITPNM2, TRIM31, KCNG2, HAPLN4, SPCS1, ZSCAN16, FAM53C, ZNF165, AS3MT, GRIN2A, SUFU, MED19, GLT8D1, WBP2NL, ZSCAN2, TRIM8, CYP17A1, MAD1L1, FES, NDUFAF7
Column: Table1.xlsx-Table_S10-Common_and_unique_findings_between_PGC3_SCZ_and_joint_trait_analyses
Caption: Click here for additional data file

Genes (29): PCNX3, BRD2, WBP1L, H2AC13, PRRC2A, MTRFR, HLA-C, TSBP1, TRPC4AP, CYP2D7, HLA-DMB, ASIC1, C4A, HSPA1A, SELENOH, NPRL2, DDAH2, SMDT1, C6orf15, CDSN, HLA-DMA, PRKCB, TNXB, HLA-DQB1, HLA-DQB2, HSPA1B, GRM4, PSORS1C1, MRPS33
Column: Table1.xlsx-Table_S10-Unnamed_1
Caption: Click here for additional data file

Genes (100): ZDHHC5, GLT8D1, TSBP1, CYP21A2, POM121L2, HYAL2, MTRFR, KLC1, STAB1, NRGN, BAG5, CDSN, DDAH2, CYP2D7, DOC2A, ZMAT2, PPP1R13B, ADAP1, MAD1L1, TRIM35, ITIH4, RERE, MPIG6B, SLC9C2, NPRL2, HLA-DMA, FTCDNL1, PITPNM2, C4A, KCNG2, TRIM31, SMDT1, ITIH1, PCNX3, WDR55, TRMT61A, SLC66A2, FAM53C, ABCB9, NT5C2, MOG, GPM6A, CNNM2, BCL7A, ZSCAN9, PSORS1C1, HAPLN4, LRRC37A2, RBM26, NEK4, AS3MT, TLR9, MED19, ZFYVE21, FES, CYP17A1, CACNA1C, VWA7, TRIM8, BRD2, HLA-DQB2, TM6SF2, TRPC4AP, NDUFAF7, ATF6B, PPP1R16B, BTN3A2, HLA-DMB, SPCS1, ZSCAN2, SNORC, C4B, WBP1L, HSPA1A, ASIC1, GNL3, HLA-B, HLA-C, TSNARE1, GATAD2B, STIMATE, NT5DC2, TNXB, WBP2NL, MUSTN1, HSPA1B, PRRC2A, CDK2AP1, PRKCB, SUFU, NAGA, MRM2, TUBGCP4, C6orf15, NMB, ZNF165, GRM4, PHETA2, CILP2, GRIN2A
Column: Table1.xlsx-Table_S10-Unnamed_3
Caption: Click here for additional data file

Paper: PMC10320396
